Paper: PMC6369254
Gene lists read by software from the paper's tables and supplementary files (Rummagene). Names were converted to human gene symbols, whatever the organism studied; row order is not kept.

Column: Table_2.docx-0-Gene_symbol
Caption: SYBR Green PCR Master Mix containing 10 μM with specific forward and reverse primers (**Supplementary Table 2**)  Click here for additional data file
Genes (6): NR4A1, NR4A2, NR4A3, PPARD, RORA, THRA
